Paper: PMC4057610
Source: Rummagene, which extracts columns of genes from supplementary tables. Genes are given as human symbols even where the study used another organism, and not in the table's order.

Column: 12864_2013_6105_MOESM2_ESM.docx-0-Gene
Caption: the top 50 loci, all of which had a rank (R) of <0.75 (Table **2**)  Additional file 2: Table S1: List of palindrome candidates for MCF7. (DOCX 86 KB)
Genes (9): BCAS3, UNC13C, FOXP2, AUTS2, BRIP1, BCAS1, ZNF217, NTNG1, DOK5
